Paper: PMC7646563 (part 2 of 2)
Gene lists read by software from the paper's tables and supplementary files (Rummagene). Names were converted to human gene symbols, whatever the organism studied; row order is not kept.

Column: TEMI_A_1826361_SM3404.xlsx-NK_cell-Unnamed_0
Caption: Supplemental Material  Click here for additional data file
Genes (1063): ABCF1, ABT1, ACAP2, ACBD5, ACIN1, ACTB, ACTN4, ACTR2, ACVR2B, ADAR, ADCY7, ADD3, ADGRE5, ADGRG1, AGGF1, AGO3, AGTRAP, AHNAK, AIMP1, AKAP13, AKAP5, AKAP9, AKNA, AKR1C3, ALDOA, ALOX5AP, AMD1, ANAPC16, ANKIB1, ANKRD11, ANKRD12, ANKRD17, ANKRD36, ANKRD36C, ANP32A, ANP32E, AP2B1, AP3B1, APBB1IP, APMAP, APOL6, APRT, ARAP2, ARF1, ARF5, ARFGEF1, ARGLU1, ARHGAP25, ARHGAP30, ARHGAP9, ARHGDIB, ARID1A, ARID1B, ARID4A, ARID4B, ARIH2, ARL4C, ARL6IP5, ARPC4, ASCC3, ASCL2, ASH1L, ATAD2B, ATF7IP, ATG14, ATM, ATP11B, ATP2B4, ATP5MC2, ATP5MG, ATP5MJ, ATP6V1F, ATP6V1G1, ATRX, ATXN1, ATXN7, B2M, B4GALT5, BANF1, BAZ1B, BAZ2B, BBLN, BBX, BCL11B, BCL9L, BCLAF1, BDH1, BDP1, BEX4, BIN2, BIRC3, BIRC6, BLOC1S6, BLTP1, BOD1L1, BPTF, BRD10, BRD4, BRD7, BRD9, BRK1, BRWD1, BSG, BTF3, BTG1, BTG2, BTN3A1, BTN3A2, C16orf54, C19orf53, C1orf162, C6orf62, CALM1, CAMK2D, CAPN2, CAPRIN1, CAPZA1, CAST, CCAR1, CCDC14, CCDC186, CCDC88B, CCDC88C, CCL4, CCL5, CCND2, CCND3, CCNK, CCNL1, CCNT2, CCSER2, CD160, CD2, CD300A, CD37, CD38, CD3D, CD3E, CD3G, CD44, CD53, CD69, CD7, CD81, CD84, CD99, CDC5L, CDK11A, CDK12, CDK2AP2, CDK5RAP2, CDV3, CDYL, CEBPD, CEBPZ, CEBPZOS, CELF1, CELF2, CEP290, CEP350, CEP57, CEP78, CEP85L, CFAP97, CFDP1, CFL1, CFLAR, CHD2, CHD3, CHD4, CHD6, CHD8, CHD9, CHMP1B, CHMP4B, CHORDC1, CHST2, CIRBP, CIRSR, CKLF, CLEC2D, CLIC3, CLIP1, CLK1, CLSTN1, CLTC, CMC1, CMPK1, CNOT6L, CNTRL, COL6A2, COMMD6, COPS9, COX4I1, COX6A1, COX7A2L, COX7C, CPEB4, CREB1, CREBBP, CREBRF, CREBZF, CRIP1, CSNK1A1, CTBP1, CTCF, CTNNBIP1, CTSD, CTSW, CUTA, CWC22, CWF19L2, CX3CR1, CXCR4, CYFIP2, CYLD, CYTH1, DBF4, DCAF5, DDHD1, DDIT4, DDOST, DDX17, DDX21, DDX24, DDX27, DDX3Y, DDX42, DDX46, DDX6, DDX60, DDX60L, DEK, DGKD, DHRS3, DHX36, DHX38, DIAPH1, DICER1, DIP2A, DMAC1, DMTF1, DNAJB14, DNAJB9, DNMT1, DOCK11, DOCK2, DOCK8, DOK2, DONSON, DTHD1, DTX3L, DUSP1, DUSP2, DYNC1H1, DYNC1I2, DYNC1LI2, DYNC2I1, EEF1A1, EEF1B2, EEF2, EFHD2, EFR3A, EIF1, EIF1AY, EIF2AK2, EIF3A, EIF3E, EIF3F, EIF3G, EIF3H, EIF3J, EIF3L, EIF4G3, EIF5B, EMB, ENTPD4, EP300, EPB41, EPS15, EPSTI1, ERAP2, ERBIN, ERICH1, ESCO1, ETS1, EWSR1, EXOC1, EZR, F2R, FAM120A, FAM133B, FAM13B, FAM43A, FAM53B, FAU, FBXW7, FCER1G, FCMR, FCRL3, FEZ1, FGFBP2, FHL3, FIP1L1, FKBP11, FLNA, FMR1, FNBP1, FNBP4, FOS, FRG1, FRYL, FTH1, FTL, FUBP1, FUS, FXYD5, FYB1, FYN, G3BP2, GAB3, GABPB1, GABPB2, GABRE, GADD45B, GAK, GBP1, GBP4, GBP5, GCC2, GCHFR, GIGYF2, GIMAP4, GIMAP5, GIMAP7, GLG1, GLIPR2, GLS, GNAI2, GNAS, GNB1, GNPTAB, GOLGA4, GOLGB1, GON4L, GPATCH2L, GPBP1, GPR65, GPRIN3, GPSM3, GPX1, GRAP2, GRB2, GRIPAP1, GSE1, GSN, GSTP1, GTF2I, GTF3A, GTF3C1, GTPBP4, GYPC, GZMA, GZMB, GZMH, GZMK, GZMM, H1-10, H1-2, H1-3, H1-4, H2BC12, H4C3, HCST, HELZ, HELZ2, HERC1, HERC2, HERC4, HERC5, HES4, HIGD2A, HINT1, HIPK1, HIPK2, HLA-C, HLA-DPA1, HLA-DPB1, HLA-DRB1, HLA-DRB5, HMGB1, HMGB2, HNRNPA0, HNRNPA1, HNRNPA2B1, HNRNPA3, HNRNPAB, HNRNPC, HNRNPD, HNRNPH1, HNRNPH3, HNRNPR, HNRNPU, HOOK3, HOPX, HP1BP3, HSP90AA1, HSP90AB1, HSP90B1, ICAM3, ICE1, IER2, IFI16, IFI27, IFI27L2, IFI44, IFI44L, IFI6, IFIH1, IFIT2, IFIT3, IFITM1, IFITM2, IFITM3, IGFBP7, IGLL5, IK, IKZF1, IKZF2, IL18RAP, IL2RB, IL32, ILF3, IQGAP1, IQGAP2, IQSEC1, IRAG2, IREB2, IRF2, IRF3, IRF7, IRF9, IRS2, ISG15, ISG20, IST1, ITGA4, ITGAE, ITGAL, ITGAM, ITGAX, ITGB1, ITGB2, ITSN2, IVNS1ABP, IWS1, JAKMIP1, JCHAIN, JMJD1C, JTB, JUNB, JUND, KANSL1, KAT6A, KAT6B, KDM5A, KHSRP, KIAA0232, KIF20B, KIF5B, KLF12, KLF2, KLF3, KLF6, KLRB1, KLRC1, KLRC2, KLRF1, KLRG1, KMT2A, KMT2C, KMT5B, KPNB1, KRAS, KRI1, KRT10, KRTCAP2, KTN1, L3MBTL3, LAG3, LAIR2, LAP3, LAPTM5, LARP1, LAT2, LBR, LCOR, LCP1, LCP2, LDLR, LENG8, LEPROTL1, LGALS1, LILRB1, LNPEP, LPGAT1, LPIN1, LPIN2, LPP, LRCH3, LRRC58, LRRFIP1, LSM4, LSM8, LTB, LUC7L3, LYST, LYZ, M6PR, MACF1, MAF1, MAFF, MAN1A1, MAN1A2, MAP3K2, MAP3K8, MAP4, MAPK14, MARCKSL1, MARK3, MATK, MATR3, MBNL1, MBP, MCOLN2, MCRIP1, MDM2, MDM4, MECP2, MED13, MED13L, METAP2, MGAT4A, MIA3, MIDN, MIER1, MIF, MINDY2, MIS18BP1, MLLT6, MOB1A, MORC3, MPHOSPH8, MRPL57, MRPS31, MSI2, MT-ATP6, MT-ND6, MT2A, MTDH, MTPN, MTR, MTSS1, MX1, MX2, MXD4, MYBL1, MYCBP2, MYDGF, MYH9, MYO1G, MYO5A, MYO6, MYOM2, MZT2A, N4BP1, N4BP2L2, NACA, NBEAL1, NBPF10, NCBP3, NCOA1, NCOA7, NCOR1, NCOR2, NCR3, NDUFB8, NEDD8, NEIL1, NEMF, NF1, NFAT5, NFATC2, NFATC2IP, NFATC3, NFKBIA, NFKBIZ, NIBAN1, NICOL1, NIN, NIPBL, NKTR, NLRC5, NLRP1, NMT1, NOL8, NOM1, NOP53, NPAT, NPC2, NPIPB5, NR3C1, NRDC, NSD1, NSD3, NSRP1, NUB1, NUCKS1, NUCLEOLIN, NUFIP2, OAS1, OAS2, OASL, OCIAD2, ODF2L, OFD1, OGA, OPTN, OSBPL8, OST4, OTULIN, P4HB, PAFAH1B1, PAK2, PARP1, PARP14, PARP15, PARP9, PATL2, PBDC1, PBRM1, PCM1, PCNT, PCNX1, PCSK7, PFDN5, PFN1, PGPEP1, PHACTR4, PHC3, PHF11, PHF14, PHF20L1, PHF3, PHIP, PIK3IP1, PIK3R1, PKN2, PLEK, PLEKHA1, PLEKHA2, PLSCR1, PMAIP1, PNISR, PNN, POFUT4, POLR2A, POLR2E, POLR2K, POLR2L, PPDPF, PPIA, PPIG, PPM1K, PPP1R10, PPP1R12A, PPP1R16B, PPP2R5E, PPP4R2, PPP4R3A, PPP4R3B, PPP6R2, PRDM1, PRDM2, PRDM6, PREX1, PRKAA1, PRKACB, PRKAG2, PRKCB, PRKCH, PRKDC, PRMT2, PRP4K, PRPF38B, PRPF40A, PRR14L, PRR5L, PRRC2B, PRRC2C, PSENEN, PSIP1, PSMA2, PSMB9, PSME4, PTBP3, PTGDS, PTMS, PTPN1, PTPN12, PTPN22, PTPRA, PTPRC, PTPRCAP, PYHIN1, QKI, R3HDM2, RAB27A, RAB29, RAB3GAP2, RAB5C, RAB7A, RABEP1, RABGAP1L, RABL6, RAC2, RACK1, RAD21, RAD50, RALBP1, RALGDS, RANBP2, RAP2A, RAP2B, RAPGEF1, RASA2, RASGRP1, RB1CC1, RBM25, RBM26, RBM27, RBM3, RBM33, RBM39, RBM43, RBM5, RBM6, RBX1, RC3H1, RECQL, REL, RESF1, REST, REV3L, RFC1, RGCC, RHOB, RHOC, RICTOR, RIF1, RIGI, RIOK3, RIPOR2, RNASEH2B, RNF167, RNF169, RNF19A, RNF213, RNMT, RO60, ROCK1, RORA, RPAP2, RRBP1, RRP7A, RSAD2, RSBN1L, RSF1, RSRC1, RSRC2, RSRP1, RTF1, RUNX3, S100A11, S100A6, S100A8, S100A9, SAMD9, SAMD9L, SARAF, SAT1, SBK1, SCAF11, SCAPER, SCFD1, SEC11A, SEC31A, SECISBP2, SELL, SEMA4D, SENP6, SERBP1, SERF2, SERINC1, SERINC3, SERP1, SERPINB9, SET, SETD2, SETD5, SETX, SF3B1, SF3B6, SFI1, SFPQ, SFT2D2, SH3BGRL3, SH3KBP1, SHFL, SHPRH, SIGLEC7, SIN3A, SLAMF7, SLC20A1, SLC25A5, SLC25A6, SLC38A1, SLC4A7, SLFN12L, SLFN13, SLFN5, SLK, SLTM, SMARCA2, SMARCA5, SMARCC1, SMC3, SMC4, SMC5, SMCHD1, SMDT1, SMG1, SMG6, SMIM26, SNRNP200, SNRNP27, SNRPD2, SNU13, SNW1, SNX18, SNX6, SON, SOS1, SP100, SP110, SP140, SPAG9, SPATA13, SPATS2L, SPCS1, SPEN, SPG11, SPN, SPOCK2, SPON2, SPTAN1, SREK1, SRGN, SRPK1, SRPK2, SRPRA, SRRM1, SRRM2, SRSF11, SRSF2, SRSF4, SRSF8, SRSF9, SSB, SSBP3, SSR2, STAG1, STAG2, STAT1, STAT2, STAT3, STK10, STK38, STMP1, STRN, SUB1, SUMO2, SUPT16H, SYNCRIP, SYNE1, SYNE2, SYNRG, SYT11, SYTL2, TAF1, TAGAP, TAGLN2, TAOK1, TAOK3, TARDBP, TARS1, TASOR, TAX1BP1, TBL1XR1, TCEA1, TCF25, TDRD3, TES, TGOLN2, THEMIS2, THOC2, THRAP3, THUMPD1, TIGIT, TIMP1, TIPARP, TLE3, TLN1, TM9SF3, TMA7, TMBIM4, TMEM107, TMEM181, TMEM230, TMF1, TMIGD2, TMOD3, TMPO, TMX4, TNFRSF1B, TNKS2, TNRC6A, TNRC6B, TNRC6C, TOMM5, TOP1, TOP2B, TOX, TPD52, TPM3, TPR, TPST2, TPT1, TRA2A, TRA2B, TRANK1, TRIM14, TRIM22, TRIM38, TRIM44, TRIM52, TRIP11, TRIP12, TSC22D3, TSPYL2, TSTD1, TTC1, TTC14, TTC16, TTC3, TTN, TUBA1B, TUBB, TUG1, TUT4, TUT7, TYMP, TYROBP, U2AF1, U2SURP, UBA52, UBE2E3, UBE2H, UBE2K, UBE3A, UBR2, UBR5, UBXN4, UBXN7, UFC1, UHMK1, UQCR11, UQCRB, UQCRQ, USP15, USP16, USP18, USP24, USP25, USP28, USP3, USP33, USP34, USP47, USP48, USP7, USP8, UTRN, UTS2, UTY, UVRAG, VEZF1, VIM, VIRMA, VMP1, VPS13A, VPS13B, VPS13C, VPS36, WAC, WAPL, WARS1, WDR74, WDR82, WDR83OS, WHAMM, WNK1, XAF1, XCL1, XCL2, XIAP, XPC, XPO1, XRN1, XRN2, YME1L1, YPEL5, YTHDC1, YWHAB, YWHAZ, ZBTB37, ZBTB38, ZBTB7A, ZC3H11A, ZC3H13, ZC3H15, ZC3H18, ZC3HAV1, ZCCHC2, ZEB2, ZFC3H1, ZFP36, ZFP36L2, ZMYND8, ZNF106, ZNF148, ZNF292, ZNF326, ZNF33A, ZNF37A, ZNF451, ZNF638, ZNF644, ZNF800, ZNFX1, ZNHIT6, ZRANB2, ZZEF1

Column: TEMI_A_1826361_SM3404.xlsx-CD14_mono-Unnamed_0
Caption: Supplemental Material  Click here for additional data file
Genes (1514): A1BG, AAK1, ABCF1, ABR, ABRACL, ACAP1, ACAP2, ACER3, ACIN1, ACTB, ACTG1, ACTR3, ACVR2B, ADAM17, ADAP2, ADAR, ADCY7, ADGRE2, ADGRE5, ADPGK, AFF4, AGFG1, AGO3, AGTRAP, AHNAK, AHR, AIF1, AKAP10, AKAP13, AKAP17A, AKAP8, AKAP9, AKIRIN1, AKNA, ALDH1A1, ALDH2, ALDOA, ALKBH7, ALOX5AP, AMD1, ANAPC11, ANAPC15, ANAPC16, ANKFY1, ANKRD11, ANKRD12, ANKRD13D, ANKRD28, ANKRD36, ANKRD36C, ANKRD44, ANXA1, AP1S2, AP2B1, AP2S1, AP3B1, AP5B1, APOBEC3A, APOL6, APRT, ARAP2, ARF5, ARGLU1, ARHGAP17, ARHGAP25, ARHGAP26, ARHGAP30, ARHGDIB, ARHGEF1, ARHGEF2, ARID4A, ARID4B, ARIH2, ARL4C, ARL6IP4, ARL6IP5, ARL8A, ARLN, ARMCX3, ARPC1B, ARPC3, ARPC5, ASAH1, ASCC3, ASGR1, ASH1L, ATAD2B, ATF4, ATF5, ATF6B, ATF7IP, ATG12, ATG2A, ATG3, ATM, ATP11A, ATP13A3, ATP1A1, ATP2A2, ATP2B1, ATP5F1A, ATP5F1C, ATP5F1D, ATP5F1E, ATP5MC1, ATP5MC2, ATP5MC3, ATP5ME, ATP5MF, ATP5MG, ATP5MJ, ATP5MK, ATP5PB, ATP5PD, ATP5PF, ATP5PO, ATP6AP2, ATP6V0A1, ATP6V0D1, ATP6V0E1, ATP6V1F, ATP6V1G1, ATP6V1H, ATRAID, ATRX, ATXN2, ATXN2L, ATXN3, ATXN7, AURKAIP1, AVL9, B2M, BACH1, BAZ1B, BAZ2A, BAZ2B, BBLN, BBX, BCL6, BCLAF1, BDH1, BDP1, BHLHE40, BIRC6, BLOC1S1, BLOC1S6, BLTP1, BLTP2, BLVRB, BOD1L1, BPTF, BRD10, BRD2, BRD4, BRD7, BRD9, BRK1, BRWD1, BSDC1, BST1, BTAF1, BTBD7, BTF3, BTG3, C12orf57, C19orf38, C19orf53, C1orf162, C5orf24, CALM2, CAMK2D, CAMLG, CAMTA1, CAPG, CARD16, CARD19, CASP8, CAT, CATSPER1, CBL, CBX6, CCAR1, CCDC12, CCDC186, CCDC88A, CCDC88B, CCDC88C, CCL3L3, CCL5, CCNI, CCNK, CCNL1, CCNL2, CCNT1, CCNT2, CCR1, CCT8, CD14, CD300E, CD302, CD37, CD44, CD48, CD52, CD68, CD79B, CD81, CD83, CD84, CD93, CDA, CDC40, CDC42, CDK11A, CDK11B, CDK12, CDKL3, CDKN1A, CEBPB, CEBPD, CELF1, CELF2, CENPC, CEP170, CEPT1, CERT1, CFD, CFL1, CFLAR, CFP, CHCHD10, CHCHD2, CHCHD5, CHD1, CHD2, CHD3, CHD4, CHD6, CHD9, CHML, CHP1, CIAO2A, CIRBP, CITED2, CKLF, CLEC12A, CLEC4A, CLEC4E, CLEC7A, CLIC1, CLINT1, CLIP1, CLK1, CLNS1A, CLTA, CMTM3, CMTM7, CNBP, CNIH1, CNOT2, CNOT4, CNPY3, CNTRL, COMMD6, COMMD8, COMT, COPE, COPS9, COQ7, CORO1A, CORO1C, CORO7, COX14, COX17, COX4I1, COX5A, COX5B, COX6A1, COX6B1, COX6C, COX7A2, COX7A2L, COX7B, COX7C, COX8A, COXFA4, COXFA4L3, CPEB4, CRCP, CREBRF, CREG1, CRIP1, CSF2RA, CSF3R, CSGALNACT2, CSK, CSNK1A1, CSNK1D, CSNK1G2, CSRNP1, CST3, CSTA, CSTB, CTNNB1, CTSL, CTSS, CUL3, CUTA, CUX1, CWC25, CWF19L2, CXCL8, CYBA, CYLD, CYP1B1, CYRIA, CYTH1, CYTH4, DAD1, DBI, DCLRE1C, DCP1A, DCP2, DDIT3, DDX17, DDX21, DDX24, DDX27, DDX39B, DDX3Y, DDX5, DDX52, DDX6, DDX60L, DENND1B, DGCR6L, DHX36, DIAPH1, DIAPH2, DIP2A, DLG1, DMTF1, DMXL2, DNAJA1, DNAJB14, DNAJC2, DNAJC4, DNAJC7, DNASE2, DNM1L, DNMT1, DNTTIP2, DOCK5, DOCK8, DONSON, DPY30, DRAM2, DST, DUSP1, DUSP23, DUSP6, DYNC1H1, DYNC1LI2, DYNLL1, DYNLT1, EAF1, ECH1, EDF1, EEF1A1, EEF1B2, EEF1D, EEF2, EFHD2, EGR1, EHBP1L1, EHD4, EID1, EIF1, EIF2AK2, EIF2S2, EIF2S3, EIF3A, EIF3B, EIF3D, EIF3E, EIF3F, EIF3G, EIF3H, EIF3K, EIF3L, EIF3M, EIF4A1, EIF4E, EIF4EBP1, EIF4G1, EIF5, EIF5A, EIF5B, ELF2, ELOB, EMB, EMC10, EML4, EMP1, ENO1, ENTPD1, EP300, EPC1, EPS15, EPSTI1, ERAP2, ERBIN, ERGIC3, ERH, ERICH1, ERP29, ESCO1, ESD, ESF1, ETF1, ETHE1, ETV3, ETV6, EVI2A, EVI2B, EVL, EWSR1, EXOC1, EXOC6, EZR, F8A1, FAAP20, FAM133B, FAM13B, FAM91A1, FAR1, FAU, FBXO3, FBXW7, FCER1G, FCGR3A, FCGRT, FCN1, FFAR2, FGD2, FGD4, FGL2, FIS1, FKBP15, FKBP1A, FKBP8, FMC1-LUC7L2, FMNL1, FNBP1, FNBP4, FNIP2, FOS, FOSB, FOXN3, FOXP1, FPR1, FRYL, FTH1, FTL, FUBP1, FUOM, FUS, FXYD5, G0S2, G3BP2, GABARAP, GABARAPL2, GABRE, GADD45B, GADD45GIP1, GAK, GAPDH, GATAD1, GATAD2A, GBP1, GBP2, GBP4, GBP5, GCA, GCC2, GCH1, GCNT2, GDI2, GGA1, GGNBP2, GIGYF2, GIMAP2, GLG1, GLIPR1, GLIPR2, GLRX, GLS, GMFG, GNA13, GNG5, GNL1, GNLY, GNPTAB, GOLGA2, GOLGA4, GOLGA7, GOLGB1, GON4L, GPATCH2L, GPATCH8, GPBP1, GPCPD1, GPR183, GPRIN3, GPSM3, GPX1, GPX4, GRB2, GRIPAP1, GSTK1, GSTO1, GSTP1, GTF2A2, GTF2H5, GTF3A, GTPBP1, GTPBP4, GUK1, H1-10, H2AZ1, H3-3A, HACD4, HADHA, HAVCR2, HCST, HDAC7, HDDC2, HEBP2, HECTD1, HELZ, HELZ2, HERC1, HERC5, HERPUD1, HES1, HES4, HEXB, HIF1A, HIGD2A, HINT1, HIPK1, HLA-DMB, HLA-DQA2, HLA-DQB1, HLA-DRB5, HLA-E, HLA-F, HMGB2, HMGN2, HMGN3, HMGXB3, HMGXB4, HNMT, HNRNPA1, HNRNPA2B1, HNRNPA3, HNRNPH1, HNRNPL, HNRNPM, HNRNPR, HNRNPU, HOOK3, HP1BP3, HSBP1, HSD17B11, HSH2D, HSP90AA1, HSP90AB1, HSP90B1, HSPA5, ICAM3, IDS, IER2, IER5, IFI27, IFI30, IFI44, IFI44L, IFI6, IFIH1, IFIT3, IFITM3, IFRD1, IGBP1, IGLL5, IGSF6, IL10RA, IL17RA, IL2RG, IL6R, ILF3, INO80D, INPP4A, INSIG1, IQSEC1, IREB2, IRF1, IRF2BP2, IRF7, IRF8, IRF9, IRS2, ISG15, ISG20, ISG20L2, IST1, ITGA4, ITGA5, ITGAL, ITGAM, ITGAX, ITGB1, ITGB2, ITM2B, ITPR2, ITPRIPL2, ITSN2, JAK2, JAML, JARID2, JCHAIN, JMJD1C, JMJD6, JTB, JUN, JUND, KANSL1, KAT6A, KCNE3, KCNMB1, KDM2A, KDM5A, KDM6B, KDM7A, KGD4, KIDINS220, KIF1B, KIF5B, KLF10, KLF13, KLF2, KLF3, KLF6, KLF7, KLF9, KLHL24, KMT2A, KMT2C, KMT2E, KRAS, KRR1, KRT10, KRTCAP2, KTN1, LAMTOR1, LAMTOR2, LAMTOR4, LAMTOR5, LAP3, LAPTM5, LARP1, LBR, LCOR, LCP2, LDHB, LDLR, LENG8, LEPROTL1, LGALS1, LGALS2, LGALS3, LGALS3BP, LILRB1, LILRB2, LILRB3, LIMD2, LMBR1L, LMNA, LNPEP, LONP2, LPIN1, LPP, LRRC58, LRRFIP1, LRRK2, LSM10, LSM3, LSM5, LSM6, LSM8, LSP1, LST1, LTA4H, LTAP1, LUC7L3, LY6E, LY86, LY96, LYST, LYZ, MACF1, MAFB, MAFF, MAFG, MAML2, MAN2C1, MAP1LC3B, MAP2K7, MAP3K1, MAP3K2, MAP3K20, MAP3K8, MAP4, MAP7D1, MAPK6, MAPKAPK2, MARCKS, MARK3, MATR3, MBNL1, MBP, MCL1, MCRIP1, MCUB, MDH2, MDM4, MED13, MED13L, MED23, MEF2A, MEF2D, METTL26, METTL9, MFSD1, MGRN1, MGST1, MGST2, MGST3, MIA3, MICOS10, MICOS13, MIDEAS, MIDN, MIER1, MIF, MIS18BP1, MKKS, MKLN1, MMADHC, MNDA, MNT, MPHOSPH8, MPST, MRPL23, MRPL33, MRPL51, MRPL52, MRPL54, MRPL57, MRPS21, MRPS34, MRPS6, MS4A1, MS4A6A, MS4A7, MSRB1, MT-ATP6, MT-ATP8, MT-CO1, MT-CO2, MT-CO3, MT-CYB, MT-ND1, MT-ND2, MT-ND3, MT-ND4, MT-ND5, MT-ND6, MT2A, MTCH1, MTHFR, MTIF3, MTMR9, MTSS1, MX1, MX2, MXD1, MYADM, MYCBP2, MYDGF, MYL12A, MYL12B, MYO15B, MYO1F, MYO1G, MYO9B, MYOF, N4BP2L2, NACA, NACA2, NAGK, NAIP, NAMPT, NAP1L4, NAPG, NAPRT, NBDY, NBEAL1, NBEAL2, NBPF10, NBPF9, NCF2, NCKAP1L, NCKAP5L, NCOA3, NCOA4, NCOR1, NCOR2, NDUFA11, NDUFA12, NDUFA13, NDUFA2, NDUFA3, NDUFA6, NDUFAB1, NDUFB1, NDUFB10, NDUFB11, NDUFB2, NDUFB3, NDUFB4, NDUFB5, NDUFB7, NDUFB8, NDUFB9, NDUFS5, NDUFS6, NDUFS7, NDUFS8, NECAP1, NEDD8, NEMF, NEU1, NFAT5, NFATC2IP, NFKB1, NFKB2, NFKBIB, NFKBID, NFKBIZ, NGDN, NHSL2, NICOL1, NIPBL, NKG7, NKTR, NLRC5, NLRP1, NLRP3, NOC2L, NOP10, NOP53, NPC2, NPIPB5, NPM1, NR3C1, NRDC, NRG1, NRIP1, NRROS, NSD1, NSRP1, NT5C2, NUCKS1, NUCLEOLIN, NUDT3, NUFIP2, NUP214, NUP58, OAS2, OAS3, OASL, OAZ1, OCIAD1, ODF2L, OFD1, OGA, OLA1, ORAI2, OST4, OSTC, OSTF1, OTULIN, OXA1L, P2RX1, P2RX4, P2RX7, PAFAH1B2, PAG1, PARK7, PARL, PARP12, PARP14, PARP9, PAXBP1, PCBP1, PCBP2, PCM1, PCMT1, PCSK7, PDCD4, PDCD6, PDE12, PDIA3, PDS5B, PECAM1, PELI1, PEX26, PFDN4, PFDN5, PFKFB3, PFN1, PGAM1, PGD, PGLS, PHACTR1, PHACTR4, PHB2, PHF14, PHIP, PHKB, PHTF2, PHYKPL, PI4K2A, PIK3C2A, PIK3CG, PIK3R1, PILRB, PIM1, PIM3, PIN1, PJA2, PKM, PKN2, PLAC8, PLAUR, PLBD1, PLEK, PLEKHA2, PLEKHB2, PLEKHG2, PLEKHM1, PLEKHO1, PLK3, PLP2, PMAIP1, PNISR, PNN, PNRC1, POLE4, POLK, POLR1D, POLR1F, POLR2A, POLR2J, POLR2J3, POLR2L, POMP, POU2F2, PPDPF, PPHLN1, PPIA, PPIF, PPP1CC, PPP1R10, PPP1R12A, PPP1R15A, PPP1R2, PPP2R5C, PPP4R3A, PPP6R2, PPT1, PPTC7, PRDM1, PRDM2, PRDM6, PRDX1, PRDX3, PRDX5, PRDX6, PRELID1, PRKAG2, PRKAR2A, PRKCB, PRKCD, PRMT2, PRP4K, PRPF38B, PRPF40A, PRR13, PRR4, PRRC2B, PRRC2C, PSEN1, PSENEN, PSMA1, PSMA2, PSMA7, PSMB10, PSMB3, PSMB6, PSMC6, PSME1, PSME2, PSME4, PTBP1, PTGER4, PTGES3, PTGIR, PTK2B, PTP4A2, PTPN1, PTPN2, PTPN7, PTPRC, PTPRCAP, PTPRE, PTRHD1, PUM1, PURB, PYCARD, PYURF, QKI, QPCT, QTRT2, RAB11A, RAB11FIP1, RAB32, RAB4A, RAB7A, RABGAP1L, RAC1, RAC2, RACK1, RAF1, RALGDS, RAN, RANBP1, RANBP2, RAP1A, RAP1B, RASA4, RASGEF1B, RASSF3, RB1CC1, RBBP6, RBIS, RBM23, RBM25, RBM26, RBM27, RBM3, RBM39, RBM4, RBM47, RBM5, RBM6, RBMS1, RBP7, RBPJ, RBX1, RCC2, RCOR1, REL, RELT, REST, RETN, REV3L, REX1BD, RFC1, RGCC, RGS1, RGS10, RGS2, RHBDF2, RICTOR, RIF1, RIOK3, RIPOR2, RLF, RNASE6, RNASEH2C, RNASEK, RNF130, RNF145, RNF169, RNF181, RNF19A, RNF213, RNMT, RNPC3, RNPS1, ROCK1, ROMO1, RPGR, RRBP1, RREB1, RRP7A, RSF1, RSL1D1, RSL24D1, RSRC2, RSRP1, RTF1, RTN3, RTN4, RTRAF, RUFY3, RUNX1, RUNX3, RXRA, S100A10, S100A11, S100A12, S100A4, S100A6, S100A8, S100A9, SAFB2, SAMD4A, SAMD4B, SAMD8, SAMD9, SAMD9L, SAMHD1, SAP18, SARAF, SAT1, SBF2, SCAF11, SCAF4, SCAMP4, SCAPER, SCFD1, SCML1, SCO2, SDCBP, SDE2, SDHC, SDHD, SEC11A, SEC31A, SEC61B, SEC61G, SECISBP2, SELENOH, SELENOT, SELL, SERF2, SERP1, SERPINB1, SERTAD2, SETD2, SETD5, SETX, SF1, SF3A3, SF3B5, SF3B6, SFPQ, SFSWAP, SFT2D2, SGK1, SH2B3, SH3BGRL, SH3BGRL3, SH3BP2, SHFL, SHPRH, SHTN1, SIGLEC1, SIK1, SIN3A, SIRT7, SKIL, SLA, SLC11A1, SLC20A1, SLC25A3, SLC25A36, SLC25A37, SLC25A5, SLC25A6, SLC2A6, SLC31A2, SLC38A2, SLC39A10, SLC43A2, SLC4A7, SLC7A7, SLC8A1, SLCO3A1, SLFN5, SLK, SLMAP, SLTM, SMAD3, SMAD7, SMARCC1, SMARCC2, SMCHD1, SMCO4, SMDT1, SMG1, SMIM26, SMIM7, SMS, SNRNP200, SNRNP70, SNRPA1, SNRPB2, SNRPC, SNRPD2, SNRPE, SNRPG, SNU13, SNX13, SNX29, SNX3, SOD2, SON, SOX4, SP100, SP110, SPAG9, SPCS1, SPEN, SPG11, SPG21, SQLE, SQSTM1, SREK1, SRGAP2, SRGN, SRP14, SRP9, SRRM1, SRRM2, SRSF10, SRSF11, SRSF5, SRSF7, SSB, SSH2, SSR2, SSR3, SSR4, ST13, STARD4, STAT1, STAT2, STAT3, STAT6, STK10, STK4, STMP1, STX7, STXBP2, SUCO, SUGP2, SULT1A1, SUMO2, SUPT4H1, SUPT5H, SUSD6, SUZ12, SYK, SYMPK, TACC1, TAGLN2, TALDO1, TAOK1, TAOK3, TAPBP, TARDBP, TASOR2, TBCA, TBL1XR1, TCERG1, TCF25, TCF7, TCF7L2, TCOF1, TENT5A, TES, TET2, TFRC, TGFBI, TGOLN2, THOC2, THOC7, THUMPD1, TIMM13, TIMM17B, TIMM8B, TKT, TLE3, TLE4, TLE5, TLK2, TLN1, TLR2, TLR4, TM9SF3, TMA7, TMBIM4, TMC6, TMED5, TMEM106A, TMEM107, TMEM131L, TMEM14B, TMEM14C, TMEM160, TMEM165, TMEM167A, TMEM176A, TMEM176B, TMEM179B, TMEM219, TMEM230, TMEM256, TMEM258, TMEM259, TMEM50A, TMEM59, TMEM87A, TMSB10, TMSB4X, TNFAIP2, TNFRSF1B, TNFSF13B, TNK2, TNRC18, TNRC6B, TOMM20, TOMM22, TOMM7, TOP1, TOX4, TPI1, TPM3, TPP2, TPR, TPT1, TRA2A, TRA2B, TRAPPC1, TRAPPC10, TRAPPC2L, TRAPPC6A, TRIB1, TRIM11, TRIM14, TRIM22, TRIM25, TRIM33, TRIM38, TRIM44, TRIP12, TRIR, TRMT112, TRPS1, TSC22D2, TSPAN14, TSPO, TSPYL2, TTC14, TTC17, TUBA1A, TUBA1B, TUG1, TUT4, TUT7, TXN, TXNDC11, TXNIP, TYMP, TYROBP, U2AF1, U2SURP, UBA52, UBA6, UBAC2, UBC, UBE2D1, UBE2G2, UBE2J1, UBE2Q2, UBE2Z, UBL5, UBN1, UBR5, UBXN4, UBXN7, UFC1, UHMK1, UPF2, UQCR10, UQCR11, UQCRB, UQCRC2, UQCRFS1, UQCRH, UQCRQ, USP14, USP15, USP16, USP3, USP34, USP36, USP4, USP47, USP7, UTRN, UTS2, UTY, UVRAG, UXT, VAMP8, VAV3, VCAN, VCP, VIM, VKORC1, VMP1, VNN2, VPS13C, VPS29, VPS37B, VPS4B, VPS53, VSIR, WAPL, WARS1, WDFY1, WDR11, WDR26, WDR43, WDR74, WDR83OS, WNK1, WSB1, XAF1, XIAP, XRN1, YAF2, YBX1, YIPF4, YME1L1, YPEL2, YTHDC1, YWHAZ, YY1, ZBED11, ZBED6, ZBTB20, ZBTB43, ZBTB7A, ZC3H13, ZC3H18, ZC3HAV1, ZCCHC2, ZCCHC8, ZEB2, ZFC3H1, ZFHX3, ZFP36L1, ZFP36L2, ZFYVE16, ZMYM2, ZMYND8, ZNF106, ZNF207, ZNF292, ZNF326, ZNF394, ZNF451, ZNF467, ZNF524, ZNF638, ZNF644, ZNF655, ZNF706, ZNF791, ZNF800, ZNF90, ZNFX1, ZNHIT1, ZNRF3, ZRANB2, ZSWIM6, ZSWIM8, ZZEF1

Column: TEMI_A_1826361_SM3404.xlsx-CD16_mono-Unnamed_0
Caption: Supplemental Material  Click here for additional data file
Genes (1335): AAK1, ABCA1, ABCC3, ABCF1, ABI2, ABI3, ABRACL, ACAP2, ACTB, ACTG1, ACVR2B, ADAM17, ADAP2, ADAR, ADCY7, ADD3, ADGRE1, ADGRE2, ADGRE5, ADPGK, AFF4, AGO2, AGO3, AGPAT3, AHNAK, AIF1, AKAP10, AKAP13, AKAP8, AKAP9, ALDOA, ALKBH7, AMD1, ANAPC11, ANAPC16, ANAPC5, ANKFY1, ANKRD11, ANKRD12, ANKRD13D, ANKRD17, ANKRD44, ANKRD49, ANPEP, ANXA1, ANXA2, ANXA5, AP1S2, AP2B1, AP2S1, AP3B1, AP5B1, APC, APLP2, APOBEC3A, APOL6, APRT, AQP9, ARAP1, ARAP2, ARF5, ARFGAP2, ARGLU1, ARHGAP25, ARHGAP27, ARHGAP30, ARHGDIB, ARHGEF40, ARID1A, ARID4A, ARID4B, ARID5B, ARL6IP4, ARLN, ARPC1B, ARPC3, ARPC4, ARPC5, ASAP1, ASH1L, ATAD2B, ATF4, ATF6B, ATG12, ATG2A, ATG3, ATM, ATP11A, ATP1A1, ATP2B1, ATP5F1A, ATP5F1B, ATP5F1C, ATP5F1D, ATP5F1E, ATP5MC1, ATP5MC2, ATP5MC3, ATP5ME, ATP5MF, ATP5MG, ATP5MJ, ATP5MK, ATP5PB, ATP5PD, ATP5PF, ATP5PO, ATP6V0A1, ATP6V0D1, ATP6V1F, ATP6V1G1, ATRX, ATXN2, ATXN2L, ATXN3, ATXN7, AVL9, BACH1, BANF1, BATF3, BAZ1A, BAZ1B, BAZ2A, BAZ2B, BBLN, BBX, BCL6, BCLAF1, BDH1, BDP1, BIN2, BIRC3, BIRC6, BLTP1, BLVRB, BOD1L1, BORCS7, BPTF, BRD10, BRD2, BRD4, BRD7, BRD9, BRI3, BRK1, BTF3, BTN3A1, BTN3A2, C19orf25, C19orf53, C1GALT1, C1QA, C1QB, C1orf162, C2orf69, C3AR1, C5orf24, CACUL1, CACYBP, CALM2, CAP1, CAPZA2, CAPZB, CARD16, CASP4, CASP8, CAST, CBL, CBX6, CCAR1, CCDC12, CCDC186, CCDC88C, CCL3L3, CCNK, CCNL1, CCNT2, CCPG1, CCT8, CD300E, CD302, CD37, CD48, CD52, CD55, CD68, CD74, CD81, CDA, CDC40, CDC42, CDC5L, CDK11A, CDK12, CDKN1A, CDKN1C, CDV3, CEBPD, CEBPZ, CELF1, CELF2, CEP164, CEP350, CERT1, CFD, CFL1, CFLAR, CFP, CHCHD10, CHCHD2, CHD1, CHD2, CHD4, CHD6, CHD9, CHML, CHP1, CIAO2A, CISD3, CITED2, CKLF, CLEC12A, CLEC4A, CLIC1, CLIP1, CLK1, CLTA, CMPK2, CMTM7, CNBP, CNOT2, CNOT4, CNTRL, COMMD6, COMMD8, COPE, COPS9, COQ7, CORO1A, CORO1B, CORO7, COTL1, COX14, COX17, COX4I1, COX5A, COX5B, COX6A1, COX6B1, COX7A2, COX7A2L, COX7B, COX7C, COX8A, COXFA4, CPEB4, CPVL, CREBBP, CREBRF, CREBZF, CRIP1, CSF1R, CSGALNACT2, CSNK1A1, CSNK1G2, CSNK2B, CST3, CSTA, CSTB, CTBP1, CTBP2, CTSB, CTSH, CTSL, CUL3, CUTA, CUX1, CWC25, CWF19L2, CX3CR1, CXCL8, CXCR4, CYBB, CYC1, CYFIP2, CYLD, CYRIA, CYTH1, CYTH4, DAPP1, DBI, DCLRE1C, DCTN2, DCTN3, DDX17, DDX18, DDX21, DDX24, DDX39B, DDX3X, DDX3Y, DDX46, DDX5, DDX6, DDX60, DDX60L, DECR1, DENND3, DHX36, DIAPH1, DIAPH2, DICER1, DIP2A, DMXL2, DNAJA1, DNAJB14, DNAJC2, DNAJC4, DNAJC7, DNM1L, DNTTIP2, DOCK2, DOCK5, DOCK8, DONSON, DYNC1H1, DYNC1I2, DYNLL1, EDF1, EEF1A1, EEF1B2, EEF1D, EEF2, EFHD2, EGR1, EHBP1L1, EID1, EIF1, EIF1B, EIF2AK2, EIF2AK4, EIF3A, EIF3E, EIF3F, EIF3G, EIF3H, EIF3K, EIF3L, EIF4A1, EIF4EBP1, EIF5, EIF6, ELF1, ELF2, ELOB, EMC10, EML4, ENO1, ENY2, EP300, EPC1, EPS15, EPSTI1, ERAP2, ERGIC1, ERGIC3, ERICH1, ESCO1, ESD, EVI2B, EWSR1, EXOC1, EZR, F8A1, FAAP20, FAM110A, FAM133B, FAM162A, FAM53C, FAM91A1, FAR1, FAU, FBL, FBXO11, FBXO3, FBXO42, FBXO7, FBXW7, FCGR3A, FCGR3B, FCGRT, FCN1, FFAR2, FGD2, FGD3, FKBP15, FKBP1A, FKBP8, FLNA, FMNL1, FNBP1, FNBP4, FNIP2, FOSB, FOXK1, FOXO3, FOXP1, FRYL, FTH1, FTL, FUS, FXYD5, FYB1, G3BP2, GABARAP, GABPB1, GABPB2, GABRE, GAK, GAPDH, GATAD2A, GBP1, GBP2, GBP4, GBP5, GCC2, GDI2, GGA1, GGNBP2, GHITM, GLG1, GLRX, GLUL, GMFG, GNAI2, GNG5, GNL1, GNLY, GNPTAB, GNS, GOLGA4, GOLGB1, GON4L, GPATCH2L, GPATCH8, GPBAR1, GPBP1, GPR155, GPSM3, GPX1, GPX4, GRIPAP1, GRK3, GSTK1, GSTO1, GSTP1, GTF2A2, GTF2I, GTF3A, GTPBP1, GUK1, H1-10, H1-2, H2AZ1, H2BC12, H3-3A, HACD4, HADHA, HCST, HDDC2, HECA, HECTD1, HELZ, HELZ2, HERC1, HERC5, HERPUD1, HES1, HES4, HIGD2A, HINT1, HIPK1, HLA-DMA, HLA-DPA1, HLA-DPB1, HLA-DQA1, HLA-DQA2, HLA-DRA, HLA-DRB1, HLA-E, HLA-F, HMGN2, HMGN3, HMGXB4, HNRNPA0, HNRNPA1, HNRNPA2B1, HNRNPD, HNRNPH1, HNRNPH3, HNRNPL, HNRNPU, HOOK3, HP1BP3, HRH2, HSD17B11, HSH2D, HSP90AA1, HSP90B1, HSPA5, HSPA8, HYCC2, ICA1L, ICAM3, ICE1, ID2, IDS, IER3IP1, IER5, IFI16, IFI27, IFI30, IFI44, IFI44L, IFI6, IFIH1, IFIT1, IFIT2, IFIT3, IFRD1, IGBP1, IGLL5, IGSF6, IL10RA, IL17RA, IL1B, IL3RA, ILF3, INO80D, INPP5D, INSR, IQGAP1, IQSEC1, IRAG2, IRAK3, IREB2, IRF1, IRF7, IRF9, ISG15, ISG20L2, IST1, ITGA4, ITGAL, ITGAX, ITGB1, ITGB2, ITSN2, JAK1, JAK2, JAML, JARID2, JCHAIN, JMJD1C, JOSD1, JTB, JUNB, JUND, KANSL1, KAT6A, KCNMA1, KDM2A, KDM4C, KDM5A, KDM5D, KDM6B, KIAA0930, KIDINS220, KIF1B, KIF5B, KLF13, KLF2, KLF6, KLF7, KMT2A, KMT2C, KMT2E, KMT5B, KPNB1, KRAS, KRT10, KRTCAP2, KTN1, L1TD1, L3MBTL3, LAMTOR1, LAMTOR2, LAMTOR4, LAMTOR5, LAP3, LARP1, LARP7, LASP1, LCOR, LCP1, LCP2, LDHA, LDHB, LENG8, LFNG, LGALS1, LGALS2, LGALS3, LGALS3BP, LILRA2, LILRA3, LILRB1, LILRB2, LILRB3, LIMD2, LNPEP, LONP2, LPP, LRP1, LRRC25, LRRC58, LRRFIP1, LRRK2, LSM10, LSM4, LSM6, LSM8, LSP1, LST1, LTA4H, LTAP1, LUC7L3, LY6E, LY86, LYN, LYPD2, LYST, LYZ, MACF1, MAFB, MAP2K7, MAP3K1, MAP3K2, MAP4, MAP4K4, MAP7D1, MAPKAPK3, MARCKS, MARCKSL1, MARF1, MARK3, MATR3, MBD2, MBNL1, MBOAT1, MBP, MCRIP1, MDH2, MDM2, MDM4, MECP2, MED13L, MEF2A, METTL26, METTL9, MIA3, MICOS10, MICU1, MIDN, MIER1, MIF, MIS18BP1, MKLN1, MNDA, MNT, MORF4L2, MPHOSPH8, MRAS, MRPL57, MRPS21, MRPS34, MS4A1, MS4A6A, MS4A7, MT-ATP6, MT-CO1, MT-CO2, MT-CO3, MT-CYB, MT-ND1, MT-ND2, MT-ND3, MT-ND4, MT-ND6, MT2A, MTDH, MTHFR, MTPN, MTSS1, MX1, MX2, MXD1, MXD4, MYCBP2, MYDGF, MYH9, MYL12A, MYL12B, MYO15B, MYO1F, MYO1G, MYO9B, MYOF, N4BP2L2, NACA, NACA2, NAMPT, NAP1L1, NAPRT, NBDY, NBEAL1, NBEAL2, NBPF1, NBPF10, NBPF14, NBPF9, NCKAP1L, NCOA1, NCOA2, NCOA3, NCOR1, NCOR2, NDUFA1, NDUFA11, NDUFA12, NDUFA3, NDUFA6, NDUFAB1, NDUFB1, NDUFB10, NDUFB11, NDUFB2, NDUFB4, NDUFB5, NDUFB8, NDUFB9, NDUFS5, NDUFS6, NECAP1, NEDD8, NEMF, NEU1, NFAT5, NFATC3, NFKB1, NFKB2, NFKBIA, NFKBIZ, NHP2, NHSL2, NIN, NINJ1, NIPBL, NKG7, NKTR, NLRC5, NLRP1, NOL4L, NOP53, NOTCH2, NPC2, NPM1, NR3C1, NR4A1, NRDC, NRIP1, NSD1, NSRP1, NUCLEOLIN, NUDT3, NUFIP2, NUMA1, OAS2, OAS3, OAZ1, OAZ2, OGA, OSBPL11, OST4, OSTC, OSTF1, OTULIN, OXA1L, P2RX1, P2RX4, P2RX7, PAFAH1B2, PAG1, PARK7, PARP14, PARP9, PCM1, PCSK7, PDCD4, PDIA3, PDS5B, PDXK, PECAM1, PELI1, PEX26, PFDN2, PFDN5, PFN1, PGAM1, PGLS, PHACTR1, PHC3, PHF14, PHF20L1, PHF3, PHIP, PHKB, PHTF2, PIK3AP1, PIK3CG, PIK3R1, PIKFYVE, PJA2, PKM, PKN2, PLAC8, PLAUR, PLD4, PLEC, PLEK, PLEKHA2, PLEKHM1, PLEKHO2, PLK3, PLXNB2, PLXNC1, PNISR, PNN, PNRC1, PNRC2, POGZ, POLD4, POLK, POLR1D, POLR2A, POLR2J, POLR2J3, POLR2L, POU2F2, PPARGC1B, PPDPF, PPIA, PPM1F, PPM1N, PPP1CA, PPP1R10, PPP1R12A, PPP1R15A, PPP1R2, PPP2R5C, PPP4R3A, PPP4R3B, PRAM1, PRDM2, PRDM6, PRDX3, PRELID1, PREX1, PRKACA, PRKAG2, PRKAR2A, PRKCB, PRP4K, PRPF38B, PRPF40A, PRR13, PRR4, PRRC2C, PSEN1, PSENEN, PSIP1, PSMA1, PSMA2, PSMA7, PSMB10, PSMB3, PSMB6, PSME1, PTCD3, PTGES3, PTGIR, PTP4A2, PTPRA, PTPRC, PTPRCAP, PTPRE, PUM1, PYCARD, PYM1, PYURF, QKI, R3HDM2, RAB11A, RAB11FIP1, RAB29, RAB3GAP2, RAB5C, RAB7A, RABEP1, RABGAP1L, RAC1, RAC2, RACK1, RAD21, RAF1, RALGAPA1, RAN, RANBP2, RAP1A, RAP1GAP2, RAPGEF1, RARA, RASGEF1B, RASSF2, RB1CC1, RBBP6, RBM25, RBM26, RBM27, RBM3, RBM39, RBM4, RBM5, RBM6, RBP7, RBPJ, RC3H1, RCOR1, RECQL, REL, RELT, RERE, REST, REV3L, RFC1, RGS10, RGS12, RGS19, RGS2, RHOC, RHOG, RHOQ, RICTOR, RIF1, RIGI, RIOK3, RIPOR2, RNASEK, RNF169, RNF181, RNF19A, RNF213, RNF216, RNMT, RNPC3, RNPS1, ROCK1, ROMO1, RRBP1, RREB1, RRP7A, RSAD2, RSBN1L, RSF1, RSL24D1, RSRC1, RSRC2, RSRP1, RTF1, RTRAF, RUBCN, RUFY2, RUFY3, RUNX3, RXRA, S100A10, S100A11, S100A12, S100A8, S100A9, SAFB2, SAMD4A, SAMD4B, SAMD8, SAMD9, SAMD9L, SAMHD1, SAP18, SARAF, SASH3, SBF2, SCAF11, SCAF4, SCAPER, SCFD1, SCO2, SDHB, SDHC, SDHD, SEC11A, SEC31A, SEC61G, SECISBP2, SELENOH, SELL, SELPLG, SENP6, SERF2, SERINC3, SERPINB1, SETD2, SETD5, SETX, SF1, SF3B1, SF3B2, SF3B6, SFMBT2, SFPQ, SFSWAP, SFT2D2, SH2B3, SH3BGRL, SH3BGRL3, SH3BP2, SHFL, SHPRH, SIGLEC10, SIK1, SIPA1L1, SIRT7, SLAMF7, SLC11A1, SLC16A3, SLC25A3, SLC25A36, SLC25A5, SLC25A6, SLC2A6, SLC31A2, SLC43A2, SLC6A6, SLC71A2, SLC8A1, SLCO3A1, SLFN5, SLMAP, SLTM, SMAP2, SMARCA2, SMARCC1, SMCHD1, SMCO4, SMDT1, SMG1, SMIM26, SMIM7, SNRNP200, SNRPC, SNRPD2, SNRPE, SNRPG, SNU13, SNX18, SNX3, SNX9, SOD1, SON, SOS2, SP100, SP110, SPAG9, SPATA13, SPCS1, SPEN, SPG11, SPG21, SPI1, SPN, SPTLC2, SREK1, SRGAP2B, SRP14, SRRM1, SRRM2, SRSF11, SRSF5, SRSF7, SSH2, SSR2, ST13, ST3GAL1, ST3GAL5, STAG2, STAT1, STAT2, STAT3, STAT6, STK10, STK4, STMP1, STX16, STX7, STXBP2, SUGP2, SULT1A1, SUMO2, SUN2, SUPT5H, SUSD6, SUZ12, SVBP, SVIL, SWAP70, SYK, TACC1, TAF7, TAGLN2, TALDO1, TAOK1, TAOK3, TAP1, TAPBP, TARDBP, TASOR2, TBCA, TBCB, TBL1XR1, TCERG1, TCF25, TCF7L2, TCOF1, TENT5A, TERF2IP, TET2, TFRC, TGFBR2, TGOLN2, THOC2, THOC7, THUMPD1, TIMM13, TIMM17B, TIMM8B, TKT, TLE3, TLE4, TLN1, TLR4, TMA7, TMBIM4, TMBIM6, TMC6, TMEM176A, TMEM176B, TMEM219, TMEM230, TMEM256, TMEM258, TMEM87A, TMF1, TMPO, TMSB10, TMSB4X, TMT1A, TNF, TNFAIP2, TNFRSF1B, TNFSF10, TNK2, TNRC18, TNRC6A, TNRC6B, TOMM22, TOMM7, TOP1, TOPORS, TOX4, TPI1, TPM3, TPR, TPT1, TRA2A, TRA2B, TRAK1, TRAPPC1, TRAPPC10, TRIM14, TRIM22, TRIM25, TRIM33, TRIM38, TRIM44, TRIM8, TRIP11, TRIP12, TSPAN14, TSPO, TSPYL2, TTC14, TTC19, TUBA1B, TUBB, TUG1, TUT7, TXN, TXNIP, TYMP, TYROBP, U2AF1, U2SURP, UBA52, UBE2J1, UBE2Z, UBL5, UBN1, UBR2, UBR5, UBXN4, UBXN7, UCP2, UFC1, UHMK1, UPF2, UQCR10, UQCR11, UQCRB, UQCRC2, UQCRFS1, UQCRH, UQCRQ, USP15, USP16, USP3, USP34, USP4, USP47, USP48, USP7, UTRN, UTY, UVRAG, UXT, VAMP5, VAMP8, VIM, VMA22, VMO1, VMP1, VPS13C, VPS29, VPS35, VPS4B, VPS53, WAC, WAPL, WARS1, WASHC4, WDFY1, WDR11, WDR74, WDR82, WDR83OS, WIPF2, WNK1, WSB1, XAF1, XIAP, XPC, XPO1, XRN1, YAF2, YBX1, YIPF4, YME1L1, YPEL2, YTHDC1, YTHDC2, ZBED11, ZBTB1, ZBTB11, ZBTB35, ZBTB43, ZBTB7A, ZC3H13, ZC3HAV1, ZCCHC2, ZCCHC8, ZEB2, ZFC3H1, ZFHX3, ZFP36, ZFP36L1, ZFP36L2, ZFYVE16, ZMYM2, ZMYND8, ZNF106, ZNF148, ZNF207, ZNF292, ZNF33A, ZNF37A, ZNF394, ZNF451, ZNF638, ZNF644, ZNF655, ZNF706, ZNF791, ZNF800, ZNFX1, ZRANB2, ZSWIM8, ZZEF1
